Source: Rummagene, which extracts columns of genes from supplementary tables. Genes are given as human symbols even where the study used another organism, and not in the table's order.

Genes (7): CARD8 NAIP NLRP2 NWD1 NLRP1 NLRC5 NLRP11
Column: fped-12-1340263.nxml-Table_1-Gene

Paper: PMC10952825
